Paper: PMC9404532 (part 5 of 7)
Gene lists read by software from the paper's tables and supplementary files (Rummagene). Names were converted to human gene symbols, whatever the organism studied; row order is not kept.

Column: NIHMS1788564-supplement-Supplementary_Tables_1-8.xlsx-Supp_Table_7-6-Unnamed_1
Genes (1820): AAAS AAK1 AARS2 AASDH AATF ABCC3 ABCD3 ABCE1 ABCF1 ABCF2 ABI1 ABR ACACA ACACB ACAD9 ACAT1 ACBD3 ACIN1 ACLY ACO2 ACSL4 ACTA1 ACTB ACTL6A ACTN1 ACTR2 ADAR ADNP ADNP2 ADSL AFF4 AFG2B AFG3L2 AHCTF1 AHDC1 AHNAK AHR AIMP2 AIP AK2 AKAP1 AKAP17A AKAP8 AKAP8L AKAP9 AKNA ALDH18A1 ALDH3A2 ALMS1 ALYREF ANAPC1 ANAPC4 ANAPC5 ANKHD1 ANKRD11 ANKRD17 ANLN ANP32E ANXA6 AP2A1 AP2S1 AP3D1 AP3M2 API5 APOBR AQR ARCN1 ARFGAP1 ARFGAP2 ARFGEF1 ARGLU1 ARHGAP11A ARHGAP4 ARHGEF1 ARHGEF18 ARHGEF6 ARID1A ARID1B ARID2 ARID3A ARID3B ARID4B ARID5B ARL6IP4 ARNT ARPC2 ASCC3 ASH2L ASPSCR1 ASXL2 ATAD2 ATAD2B ATAD5 ATF1 ATF7 ATF7IP ATG2B ATM ATN1 ATP13A1 ATP1A1 ATP2A2 ATP5F1A ATP5F1B ATP5PB ATP5PD ATP5PO ATR ATRX ATXN1 ATXN2L AVEN BAG1 BAG2 BAHCC1 BAP1 BAZ1A BAZ1B BAZ2A BAZ2B BBX BCCIP BCL11A BCL7C BCL9 BCL9L BCLAF1 BCOR BEND3 BIRC6 BLM BMS1 BOD1L1 BOP1 BPTF BRAP BRCA1 BRCA2 BRD2 BRD3 BRD4 BRD7 BRD9 BRIP1 BRIX1 BTAF1 BTK BUB3 BUD13 BUD31 CAAP1 CABIN1 CACTIN CACUL1 CACYBP CAD CALM3 CALR CANX CAPZA1 CAPZB CARD9 CASD1 CBFA2T3 CBFB CBLL1 CBX3 CBX4 CBX8 CCAR1 CCAR2 CCDC174 CCDC22 CCDC43 CCDC70 CCDC77 CCDC93 CCDC97 CCNK CCNL2 CCNT1 CCNT2 CCT2 CCT3 CCT5 CCT6A CCT8 CCZ1 CD2AP CD2BP2 CDC16 CDC23 CDC37 CDC40 CDC5L CDC73 CDCA2 CDCA8 CDK1 CDK12 CDK13 CDK2 CDK2AP1 CDK5RAP2 CDK6 CDK7 CDK8 CDKAL1 CDKN2AIP CDYL CEBPA CEBPD CEBPE CEBPG CEBPZ CENPC CENPT CENPV CEP152 CEP170 CEP192 CEP350 CEP43 CEP63 CEP85 CEPT1 CFDP1 CFL1 CGAS CHAF1A CHAMP1 CHD1 CHD1L CHD3 CHD4 CHD6 CHD7 CHD8 CHD9 CHERP CHMP4B CHMP5 CIAPIN1 CIC CIP2A CIZ1 CKAP5 CLINT1 CLK3 CLTC CMTR1 CNOT1 CNOT10 CNOT2 CNTRL CNTROB COG3 COIL COMMD8 COMMD9 COPA COPB1 COPB2 COPG1 COPG2 COPS4 COPZ1 CORO1A CORO1B CORO1C CORO7 CPNE8 CPSF1 CPSF2 CPSF3 CPSF4 CPSF6 CPSF7 CREB1 CREBBP CRK CRKL CRNKL1 CSDE1 CSE1L CSRP1 CSTF2 CSTF2T CSTF3 CTBP1 CTBP2 CTCF CTDP1 CTPS1 CTR9 CUL4A CUL4B CUX1 CWC15 CWC22 CWC27 CWF19L1 CWF19L2 CXXC1 CYB5A CYB5B CYLD DAXX DAZAP1 DBN1 DBNL DCAF13 DCAF7 DCP1A DCP1B DCTN1 DCTN2 DCXR DDB1 DDHD1 DDX1 DDX10 DDX17 DDX18 DDX20 DDX21 DDX23 DDX24 DDX31 DDX39A DDX39B DDX3X DDX3Y DDX41 DDX42 DDX46 DDX49 DDX5 DDX50 DDX52 DDX6 DEAF1 DEK DENND3 DENND4A DENND4C DGCR8 DGKZ DHX15 DHX16 DHX29 DHX30 DHX36 DHX37 DHX38 DHX8 DHX9 DIAPH3 DICER1 DIDO1 DIP2A DIP2B DIS3 DKC1 DKK3 DLG1 DMAP1 DNAJA1 DNAJA2 DNAJB1 DNAJC13 DNAJC17 DNAJC8 DNAJC9 DNM2 DNMT1 DNTTIP1 DNTTIP2 DOCK10 DOCK2 DOCK8 DOP1B DOT1L DPF2 DPY30 DR1 DRG1 DROSHA DSN1 DUX5 DVL1 DVL2 DVL3 DYNC1H1 DYNC1I2 DYNC1LI1 DYNLL1 DZIP1L E2F6 ECD ECPAS EDC4 EDF1 EEF1A1 EEF1B2 EEF1D EEF1G EEF2 EFR3A EFTUD2 EHD1 EHMT1 EHMT2 EIF2A EIF2S3 EIF3A EIF3CL EIF3D EIF3E EIF3F EIF3G EIF3H EIF3L EIF3M EIF4A1 EIF4A3 EIF4B EIF4ENIF1 EIF4G1 EIF4G2 EIF4G3 EIF4H EIF5 EIF5A EIF5B ELAC2 ELAVL1 ELF1 ELF2 ELF4 ELMO1 ELOA ELP3 ELP4 EMD EMG1 ENO1 ENPP7 EP300 EP400 EPB41 EPB41L3 EPC1 EPC2 EPRS1 EPS15L1 ERC1 ERC2 ERCC2 ERCC5 ERH ERICH1 ESF1 ESRRA ESS2 ESYT1 ESYT2 ETF1 ETFA ETV6 EWSR1 EXOC3 EXOC4 EXOC5 EXOSC10 EYA3 EZR FAF2 FAM193A FAM32A FAM50A FAM76B FAM91A1 FANCI FARSA FARSB FASN FASTKD5 FBL FBRS FBRSL1 FBXO38 FDXR FEN1 FES FGD5 FHOD1 FIGNL1 FIP1L1 FKBP15 FKBP3 FKBP8 FLI1 FLNA FLNB FLNC FLOT2 FNBP4 FOSL2 FOXJ3 FOXK1 FOXK2 FOXP1 FOXP4 FRG1 FRY FTSJ3 FUBP1 FUBP3 FUS FXR1 G3BP1 GABPA GAK GAPDH GAPVD1 GATAD2A GATAD2B GEMIN4 GEMIN5 GFI1 GIGYF1 GIGYF2 GIT2 GLE1 GLUD1 GLYR1 GMEB2 GMIP GMPS GNL2 GNL3 GNL3L GOLGA2 GOLGA3 GOLGA5 GOLGA8R GOLGB1 GON4L GORASP2 GPALPP1 GPATCH1 GPATCH4 GPATCH8 GPKOW GPN1 GPS2 GRB2 GRIPAP1 GSE1 GTF2A1 GTF2B GTF2E1 GTF2E2 GTF2F1 GTF2F2 GTF2H1 GTF2I GTF3C1 GTF3C2 GTF3C3 GTF3C4 GTF3C5 GTPBP4 GTSE1 H1-2 H1-4 H1-5 H2AC20 H2AZ2 H2BC18 H2BC21 H3-3A H4C1 HADHA HAP1 HAT1 HAUS2 HAUS4 HAUS6 HAUS8 HCFC1 HCFC2 HCLS1 HDAC1 HDAC2 HDAC3 HDAC4 HDAC5 HDAC9 HDGF HDGFL2 HDLBP HEATR1 HECTD4 HELLS HELZ HERC4 HEXIM1 HGS HHEX HIP1 HIRA HIRIP3 HIVEP1 HIVEP3 HLA-A HLCS HLTF HMG20A HMG20B HMGA1 HMGB1 HMGB2 HMGXB4 HMX3 HNRNPA0 HNRNPA1 HNRNPA2B1 HNRNPA3 HNRNPAB HNRNPC HNRNPD HNRNPDL HNRNPF HNRNPH1 HNRNPH3 HNRNPK HNRNPL HNRNPLL HNRNPM HNRNPR HNRNPU HNRNPUL1 HOMEZ HOXA10 HOXA9 HP1BP3 HSD17B10 HSD17B4 HSF1 HSP90AA1 HSP90AB1 HSP90B1 HSPA1B HSPA8 HSPA9 HSPD1 HSPH1 HTATSF1 HUWE1 IARS2 IBA57 IDH2 IFI16 IFT20 IFT46 IFT74 IGF2BP1 IGF2BP2 IGF2R IK IKBKB IKZF1 ILF3 ILKAP INCENP ING3 INO80 INO80D INPP5D INPPL1 INTS1 INTS10 INTS12 INTS3 INTS4 INTS6 INTS9 IRAG2 IRAK3 IRF2 IRF2BP1 IRF2BP2 IRF8 ITGB2 ITPRID2 IWS1 JMJD1C JUNB JUND KANSL1 KANSL3 KAT8 KCNH1 KDM1A KDM1B KDM2A KDM2B KDM3A KDM3B KDM4B KDM5B KDM5C KDM6A KDM6B KEAP1 KHDC4 KHDRBS1 KHSRP KIAA0753 KIAA0930 KIAA1958 KIF11 KIF18B KIF20B KIF22 KIF23 KIF2C KIF4A KIFC1 KMT2A KMT2B KMT2C KMT2D KNTC1 KPNA4 KPNB1 KRABD3 KRI1 KRT1 KRT10 KRT2 KRT78 KRT9 KTN1 L3MBTL2 L3MBTL3 LAMTOR1 LARP1 LARP7 LARS1 LAS1L LASP1 LBR LCOR LCORL LCP1 LDB1 LDHA LEMD3 LENG8 LEO1 LGALS1 LIG1 LIG3 LIMD1 LIN54 LIN9 LMNA LMNB1 LMO7 LONP1 LPXN LRIF1 LRPPRC LRRC59 LSG1 LSM14A LUC7L2 LUC7L3 LUZP1 LYAR LYPLA2 LYST MACF1 MACROH2A1 MAD1L1 MAEA MAFG MAGOH MAK16 MAML1 MAP7D3 MAPRE2 MASTL MATR3 MAVS MAX MBD1 MBD2 MBD3 MBD4 MBNL1 MBOAT7 MBTD1 MCCC1 MCCC2 MCM2 MCM3 MCM3AP MCM4 MCM5 MCM6 MCM7 MDC1 MDH2 MDN1 MECP2 MED1 MED12 MED13L MED14 MED15 MED19 MED23 MED24 MED26 MED27 MED4 MED8 MEF2A MEF2C MEF2D MEFV MEIS1 MEPCE METTL14 METTL3 MFAP1 MGA MIA3 MIDEAS MIS12 MIS18BP1 MKI67 MLH1 MLLT1 MLLT10 MLLT6 MMS22L MNAT1 MNT MOB3A MORC2 MORC3 MPG MPHOSPH10 MPHOSPH8 MRTFA MRTFB MSANTD2 MSH2 MSH3 MSH6 MSL1 MSL2 MSN MTA1 MTA2 MTBP MTCH2 MTDH MTHFD1 MTHFD1L MTREX MUC19 MVP MYB MYBBP1A MYBL2 MYCBP2 MYH9 MYL6 MYO18A MYO1F MYO1G MYO9B MYSM1 N4BP1 NACA NACC1 NAIP NAP1L1 NAP1L4 NASP NAT10 NBAS NBN NCAPD2 NCAPD3 NCAPG NCAPG2 NCAPH NCBP2 NCK1 NCKAP5L NCOA1 NCOA2 NCOA3 NCOA5 NCOA6 NCOR1 NCOR2 NDE1 NDUFA10 NDUFA8 NEDD1 NEK9 NELFA NELFCD NELFE NFATC1 NFATC2IP NFATC3 NFIC NFIL3 NFIX NFRKB NGDN NIPBL NKRF NKTR NLRP3 NMT1 NOC3L NOC4L NOL10 NOL11 NOL6 NOL8 NOL9 NOLC1 NONO NOP14 NOP2 NOP56 NOP58 NOSIP NPAT NPLOC4 NPM1 NPM3 NR2C1 NR2C2 NR3C1 NRBF2 NRIP1 NSD1 NSRP1 NSUN2 NUCKS1 NUCLEOLIN NUDC NUDCD1 NUDT16L1 NUDT21 NUFIP2 NUMA1 NUP107 NUP133 NUP153 NUP155 NUP160 NUP205 NUP214 NUP37 NUP50 NUP62 NUP88 NUP93 NUP98 NVL NXF1 NXF3 OBI1 OCIAD1 OFD1 OGDH OGT ONECUT2 ORC2 ORC3 OSBPL1A OXNAD1 PA2G4 PABPC1 PABPN1 PACSIN2 PAF1 PALB2 PALM2AKAP2 PAN3 PAPOLA PARN PARP1 PARVG PATL1 PAXIP1 PBRM1 PBX1 PBX2 PBX3 PC PCBP1 PCBP2 PCCA PCCB PCF11 PCIF1 PCM1 PCMT1 PCNP PCNT PCYT1A PDAP1 PDCD11 PDCD4 PDE12 PDIA3 PDIA6 PDLIM1 PDLIM7 PDS5A PDS5B PDZD8 PELP1 PES1 PEX14 PEX16 PFAS PFKL PGRMC2 PHAX PHB2 PHC3 PHF10 PHF12 PHF14 PHF2 PHF20L1 PHF21A PHF23 PHF3 PHF6 PHF8 PHIP PHRF1 PI4KA PIAS1 PIAS2 PIAS4 PIH1D1 PIK3AP1 PIK3CG PIK3R4 PIKFYVE PINX1 PKM PLAGL2 PLEC PLIN3 PLPBP PLRG1 PML PMS1 PMS2 PNISR PNN POGK POGZ POLA1 POLA2 POLD1 POLD3 POLDIP3 POLH POLK POLR1A POLR2A POLR2B POLR3A POLR3C POM121 POM121C POU2F1 POU2F2 PPA2 PPHLN1 PPIL2 PPIL4 PPIP5K2 PPM1G PPOX PPP1CA PPP1R10 PPP1R12A PPP1R18 PPP2R2A PPWD1 PQBP1 PRCC PRDM15 PRDM2 PRDX3 PREB PREX1 PRIM1 PRIM2 PRKAR2A PRKCD PRKDC PRP4K PRPF18 PRPF19 PRPF3 PRPF31 PRPF4 PRPF40A PRPF6 PRPF8 PRR12 PRRC2A PRRC2C PRSS1 PRSS3 PSIP1 PSMC1 PSMD1 PSMD12 PSMD2 PSMD4 PSMD8 PSME2 PSME3 PSME3IP1 PSPC1 PTBP1 PTK2B PTPN1 PTPN11 PTPN12 PTPN2 PTPN23 PTPN6 PUF60 PUS1 PUS7 PWP2 PYCR1 PYGL QKI QRICH1 QSER1 RAB10 RAB11FIP1 RAB33A RAB3GAP2 RAB44 RAD21 RAD50 RAD54B RAD54L2 RAI1 RALY RALYL RAN RANBP2 RANBP3 RANBP9 RANGAP1 RARS1 RASAL3 RASSF5 RAVER1 RB1 RBBP4 RBBP6 RBBP7 RBM10 RBM12 RBM14 RBM15 RBM15B RBM17 RBM19 RBM22 RBM25 RBM26 RBM27 RBM33 RBM39 RBM4 RBM41 RBM5 RBM6 RBMX RBMX2 RBPJ RCC1 RCC2 RCL1 RCOR1 RCOR3 RECQL REPIN1 REPS1 RESF1 RFC1 RFC4 RFX1 RFX5 RFXAP RHEB RHOT2 RIC8A RIF1 RING1 RIPK2 RLF RMI1 RNASEH2A RNASEH2B RNF113A RNF169 RNF2 RNF20 RNF213 RNF214 RNF40 RNGTT RNMT RNPC3 RNPS1 RP9 RPA1 RPAP1 RPAP3 RPL10 RPL11 RPL12 RPL13 RPL14 RPL15 RPL17 RPL18 RPL18A RPL19 RPL21 RPL22 RPL23 RPL23A RPL24 RPL27A RPL29 RPL3 RPL34 RPL38 RPL4 RPL5 RPL6 RPL7A RPL8 RPL9 RPLP0 RPLP2 RPN1 RPN2 RPRD2 RPS10 RPS11 RPS12 RPS14 RPS15A RPS16 RPS2 RPS20 RPS21 RPS23 RPS25 RPS26 RPS27L RPS28 RPS3 RPS3A RPS4X RPS6 RPS6KA1 RPS7 RPS8 RPS9 RPSA RPTOR RRBP1 RREB1 RRP12 RRP15 RSBN1 RSBN1L RSF1 RSL1D1 RSRC2 RTEL1 RTF1 RTF2 RTN4 RUFY1 RUNX1 RUNX2 RUVBL1 RUVBL2 RXRA SACS SAFB SAFB2 SAMD1 SAMD9 SAMHD1 SAP130 SAP30BP SARNP SART1 SART3 SATB1 SATB2 SBNO1 SCAF1 SCAF11 SCAF4 SCAF8 SCFD2 SCML2 SCRIB SCYL2 SDAD1 SDCBP SDE2 SDHA SDHB SEC16A SEC24B SEC24C SEH1L SENP1 SENP6 SERBP1 SET SETD1A SETD1B SETD2 SETD5 SETDB1 SETX SF1 SF3A1 SF3A2 SF3A3 SF3B1 SF3B2 SF3B3 SF3B4 SFPQ SFSWAP SH2B2 SH3KBP1 SHMT2 SIN3A SIN3B SKA3 SKI SKIL SLAIN2 SLC25A3 SLC25A5 SLC25A6 SLC30A6 SLC3A2 SLC4A1AP SLC75A1 SLK SLMAP SLTM SLU7 SLX4IP SLX9 SMARCA2 SMARCA4 SMARCA5 SMARCAD1 SMARCAL1 SMARCB1 SMARCC1 SMARCC2 SMARCD1 SMARCD2 SMARCE1 SMC1A SMC2 SMC3 SMC4 SMC5 SMCHD1 SMG7 SMG9 SMN1 SMNDC1 SMPD4 SNAP23 SNAP29 SND1 SNRK SNRNP200 SNRNP40 SNRNP70 SNRPA1 SNRPC SNRPD1 SNRPD2 SNRPD3 SNRPE SNW1 SNX1 SNX2 SON SP1 SP2 SPAG5 SPART SPC24 SPCS2 SPDL1 SPEN SPI1 SQSTM1 SRBD1 SRCAP SREK1 SRFBP1 SRP14 SRP54 SRP68 SRP72 SRP9 SRPRB SRRM1 SRRM2 SRRT SRSF10 SRSF11 SRSF2 SRSF3 SRSF6 SRSF7 SRSF9 SS18 SSB SSBP3 SSR4 SSRP1 STAG1 STAG2 STAM2 STAT1 STAT2 STAT3 STAT6 STAU1 STAU2 STBD1 STIP1 STK10 STK11IP STK38 STRBP STRN STRN4 STT3A STT3B SUB1 SUCLG1 SUGP1 SUGP2 SUGT1 SUPT16H SUPT5H SUPT6H SUPT7L SURF4 SWAP70 SYF2 SYMPK SYNCRIP SYNE3 SYNRG SZT2 TADA3 TAF1 TAF15 TAF2 TAF3 TAF4 TAF4B TAF5 TAF6 TAF6L TAF7 TAF9 TAF9B TAGLN2 TANGO6 TANK TAOK3 TARDBP TASOR TASOR2 TBC1D15 TBC1D2B TBC1D31 TBC1D5 TBC1D8 TBCK TBK1 TBL1XR1 TBL2 TBL3 TCERG1 TCF12 TCF20 TCF3 TCHP TCOF1 TCP1 TDP1 TDRD3 TDRD7 TECR TELO2 TERF2 TET2 TET3 TEX10 TEX2 TFAM TFAP4 TFCP2 TFDP1 TFIP11 THADA THOC1 THOC2 THOC7 THRAP3 TIMELESS TIMM44 TIMM50 TIPRL TKT TLE1 TLE3 TLE4 TLK1 TLK2 TLN1 TLR3 TMED5 TMPO TNIP1 TNRC18 TNRC6B TNS3 TOMM22 TONSL TOP1 TOP2A TOP2B TOP3A TOPBP1 TOR1AIP1 TOX4 TP53BP1 TPD52L2 TPR TPX2 TRAF3IP3 TRAP1 TRAPPC9 TRERF1 TRIM13 TRIM22 TRIM24 TRIM25 TRIM28 TRIM33 TRIM36 TRIM37 TRIM56 TRIP11 TRIP12 TRIP4 TRIP6 TRMT1L TRMT6 TRPM7 TRRAP TSC1 TSHZ1 TSHZ3 TSR1 TSSC4 TTC1 TTC14 TTC28 TTC9C TTI1 TTK TTN TUBA1B TUBA4A TUBB TUBB4B TUBGCP2 TUBGCP3 TUFM TXNL1 U2AF2 U2SURP UBA52 UBAP2 UBAP2L UBE3A UBN1 UBN2 UBP1 UBR5 UBTF UBXN1 UBXN7 UCHL5 UHRF1 UHRF2 UIMC1 UNC13D UNC45A UNC93B1 UPF1 UQCRC1 UQCRC2 URB1 URB2 USF1 USP10 USP14 USP15 USP22 USP24 USP34 USP36 USP39 USP48 USP7 UTP14A UTP3 UTRN UTY UVSSA VAPA VAPB VARS1 VASP VAV1 VCP VCPIP1 VDAC2 VDAC3 VEZF1 VGLL4 VIM VPS11 VPS13A VPS13C VPS16 VPS18 VPS25 VPS33A VPS33B VPS51 VPS72 VRK3 WAC WAPL WARS1 WASF2 WBP11 WBP4 WDFY1 WDFY4 WDHD1 WDR18 WDR3 WDR33 WDR36 WDR43 WDR70 WDR75 WIZ WRAP73 WRN WRNIP1 WT1 WTAP WWOX XAB2 XIAP XPC XPO1 XRCC1 XRCC4 XRCC5 XRCC6 XRN1 XRN2 YEATS2 YJU2 YLPM1 YTHDC1 YTHDF2 YTHDF3 YY1 YY1AP1 YY2 ZBED1 ZBED4 ZBTB10 ZBTB11 ZBTB12 ZBTB14 ZBTB21 ZBTB33 ZBTB34 ZBTB35 ZBTB40 ZBTB44 ZBTB7A ZBTB9 ZC3H11A ZC3H13 ZC3H14 ZC3H15 ZC3H18 ZC3H4 ZC3H7A ZC3HAV1 ZC3HC1 ZCCHC8 ZEB2 ZFP91 ZFPM1 ZFR ZFX ZGPAT ZHX1 ZHX2 ZHX3 ZKSCAN4 ZMIZ1 ZMYM1 ZMYM2 ZMYM3 ZMYM4 ZMYND8 ZNF143 ZNF148 ZNF174 ZNF184 ZNF195 ZNF207 ZNF217 ZNF24 ZNF267 ZNF280C ZNF280D ZNF281 ZNF292 ZNF318 ZNF326 ZNF362 ZNF384 ZNF451 ZNF503 ZNF512 ZNF512B ZNF516 ZNF518A ZNF532 ZNF574 ZNF592 ZNF598 ZNF609 ZNF618 ZNF629 ZNF638 ZNF644 ZNF646 ZNF687 ZNF746 ZNF780A ZNF830 ZRANB2 ZWINT ZYX

Column: NIHMS1788564-supplement-Supplementary_Tables_1-8.xlsx-Supp_Table_7-7-Gene_Symbol
Genes (1360): AARS2 AATF ABCC3 ABR ACACA ACACB ACAT1 ACIN1 ACO2 ACSL4 ACTA1 ACTB ACTL6A ACTR3C ACTR5 ADAR ADNP ADNP2 AFF4 AHCTF1 AHDC1 AHNAK AK2 AKAP17A AKAP8 AKAP8L ALDH18A1 ALDH3A2 ALKBH5 ALYREF ANAPC1 ANAPC4 ANGEL2 ANKRD11 ANLN ANP32E AP3M2 API5 AQR ARGLU1 ARHGAP11A ARID1A ARID1B ARID2 ARID3A ARID3B ARID4A ARID4B ARID5A ARL6IP4 ARNT ASF1A ASXL2 ATAD2 ATAD2B ATAD5 ATF1 ATF7IP ATM ATN1 ATP13A1 ATP1A1 ATP2A2 ATP5F1A ATP5F1B ATP5PB ATP5PD ATP5PO ATRIP ATRX ATXN7L1 BAG1 BAHCC1 BAP1 BARD1 BAZ1A BAZ1B BAZ2A BAZ2B BBX BCCIP BCL11A BCL7C BCL9L BCLAF1 BCORL1 BEND3 BLM BMS1 BOD1L1 BOP1 BPTF BRAP BRCA1 BRCA2 BRD1 BRD2 BRD3 BRD4 BRD7 BRD9 BRIP1 BRIX1 BTK BUB3 BUD13 BUD31 BYSL C12orf43 C18orf21 C19orf47 C1orf35 C8orf82 C9orf78 CAAP1 CABIN1 CACTIN CALN1 CANX CAPZB CASD1 CASP8AP2 CASZ1 CBFA2T3 CBFB CBX2 CBX4 CBX5 CBX8 CCAR1 CCDC137 CCDC174 CCDC71 CCDC86 CCNK CCNT1 CCNT2 CCT5 CCT6A CCT8 CD2BP2 CDC23 CDC27 CDC40 CDC5L CDC73 CDCA2 CDCA5 CDCA8 CDK11A CDK11B CDK12 CDK13 CDK2AP1 CDK7 CDK8 CDK9 CDKN2AIP CDYL CEBPA CEBPG CEBPZ CENPE CENPF CENPT CENPV CEPT1 CERS6 CFL1 CGNL1 CHAF1A CHAF1B CHAMP1 CHD1 CHD2 CHD3 CHD4 CHD5 CHD6 CHD7 CHD8 CHD9 CHERP CHRAC1 CHTOP CIAPIN1 CIC CIMIP2C CIZ1 CLINT1 CLK3 CLTC CMSS1 COIL COPA COPB1 COPG2 COPZ1 CORO1A CORO1B CPNE8 CPSF1 CPSF2 CPSF3 CPSF4 CPSF6 CPSF7 CREB1 CREBBP CRKL CRNKL1 CSNK2B CSTF2 CSTF2T CSTF3 CTBP2 CTCF CTDSPL2 CTNNBL1 CTR9 CUL4B CUX1 CWC15 CWC22 CWC25 CWC27 CWF19L1 CWF19L2 DAXX DAZAP1 DBR1 DCAF13 DCD DDOST DDX1 DDX10 DDX17 DDX18 DDX20 DDX21 DDX23 DDX24 DDX27 DDX31 DDX39A DDX39B DDX3X DDX3Y DDX41 DDX42 DDX46 DDX49 DDX5 DDX50 DDX51 DDX52 DDX54 DDX55 DDX56 DEAF1 DEK DENND3 DGCR8 DGKZ DHX15 DHX16 DHX37 DHX38 DHX8 DHX9 DIDO1 DIS3 DKC1 DMAP1 DNAH10 DNAJA1 DNAJB1 DNAJC13 DNAJC17 DNAJC8 DNAJC9 DNMT1 DNTTIP1 DNTTIP2 DOCK2 DOCK8 DOT1L DPF2 DPY30 DR1 DROSHA DVL1 DYNLL1 E2F6 EBF3 EBNA1BP2 EDC4 EDF1 EEF1A1 EEF1B2 EEF1G EEF2 EFHB EFTUD2 EHMT1 EHMT2 EIF2S3 EIF3A EIF3D EIF4A1 EIF4A3 EIF4B EIF4G1 EIF4H ELAVL1 ELF1 ELF2 ELF4 ELL EMC1 EME1 EMG1 EP300 EP400 EPB41L3 EPC1 EPC2 ERCC3 ERCC5 ERCC6 ERCC6L ERH ESCO2 ESF1 ESRRA ESYT1 ESYT2 ETFA ETV6 EWSR1 EXOSC10 EXOSC9 EZH2 FAM32A FANCI FARSB FASN FASTKD5 FBL FBRS FDXR FEN1 FIP1L1 FLI1 FLNA FLNC FNBP4 FOSL2 FOXJ3 FOXK1 FOXK2 FOXP1 FOXP4 FRG1 FSAF1 FTSJ3 FUBP1 FUBP3 FUS FXR1 GABPA GAK GAPDH GATAD2A GATAD2B GEMIN5 GFI1 GIGYF2 GLUD1 GLYR1 GMPS GNL2 GNL3 GNL3L GON4L GPATCH1 GPATCH4 GPATCH8 GPKOW GPS2 GRSF1 GSE1 GTF2B GTF2E1 GTF2E2 GTF2F1 GTF2F2 GTF2H1 GTF2I GTF3C1 GTF3C2 GTF3C3 GTF3C4 GTF3C5 GTPBP4 H1-2 H1-4 H1-5 H2AC20 H2AC25 H2AZ2 H2BC18 H2BC21 HADHA HAUS6 HCFC1 HCFC2 HDAC1 HDAC2 HDAC5 HDAC9 HDLBP HEATR1 HELLS HIRA HIRIP3 HIVEP1 HLTF HMG20A HMG20B HMGA1 HMGB1 HMGB2 HMGXB4 HMX3 HNRNPA0 HNRNPA1 HNRNPA2B1 HNRNPA3 HNRNPAB HNRNPC HNRNPD HNRNPF HNRNPH1 HNRNPH2 HNRNPH3 HNRNPK HNRNPL HNRNPM HNRNPR HNRNPU HNRNPUL1 HNRNPUL2 HOMEZ HOXA10 HOXA11 HP1BP3 HSP90AB1 HSP90B1 HSPA5 HSPA8 HSPA9 HSPD1 HSPH1 HTATSF1 IARS2 IBA57 IDH2 IFI16 IGF2BP2 IK IKZF1 IKZF5 ILF3 ILKAP IMP3 INCENP ING3 INO80 INO80D INTS1 INTS12 INTS15 INTS2 INTS3 INTS4 INTS9 IPO7 IPO8 IRF2 IRF2BP1 IRF2BP2 IRF8 ISG20L2 ISOC2 ITGB2 IWS1 JMJD1C JUNB JUND KANSL1 KANSL3 KAT7 KAT8 KDM1A KDM1B KDM2A KDM2B KDM3A KDM3B KDM4B KDM5A KDM6A KDM6B KEAP1 KHDRBS1 KHSRP KIAA1958 KIF18B KIF20B KIF22 KIF2A KIF2C KIF4A KIFC1 KIN KRI1 KRR1 KRT1 KRT10 KRT14 KRT2 KRT5 KRT9 L3MBTL2 L3MBTL3 LARP1 LARP7 LAS1L LBR LCOR LCORL LDB1 LEMD3 LENG8 LEO1 LGALS1 LIG1 LIG3 LIG4 LIN54 LIN9 LMNA LMNB1 LMNB2 LONP1 LRIF1 LRPPRC LRWD1 LSG1 LSM4 LUC7L2 LUC7L3 LYAR MACROH2A1 MAFG MAK16 MAML1 MATR3 MAX MAZ MBD1 MBD2 MBD3 MBD4 MBNL1 MBTD1 MCCC1 MCCC2 MCM10 MCM2 MCM3 MCM3AP MCM4 MCM5 MCM6 MCM7 MDC1 MECP2 MED1 MED12 MED14 MED15 MED23 MED24 MED26 MED27 MED8 MEF2A MEF2C MEF2D MEIS1 MEIS2 MEPCE METTL3 MFAP1 MGA MIDEAS MIS18BP1 MKI67 MLH1 MLLT1 MLLT10 MLLT6 MMS22L MNAT1 MNT MOB3A MORC2 MORC3 MPG MPHOSPH10 MPHOSPH6 MPHOSPH8 MPND MRGBP MRTFB MSANTD2 MSH2 MSH3 MSH6 MSL1 MSL2 MSL3 MTA1 MTA2 MTCH2 MTDH MTF2 MTHFD1 MTHFD1L MTREX MUC19 MYB MYBBP1A MYBL2 MYH9 MYO10 MYO1G MYSM1 NABP2 NACA NACC1 NAP1L1 NAP1L4 NASP NAT10 NBN NCAPD3 NCAPG2 NCAPH NCBP1 NCBP2 NCOA1 NCOA2 NCOA3 NCOA5 NCOA6 NCOR1 NCOR2 NDUFA10 NFATC1 NFIC NFIL3 NFIX NFRKB NGDN NIPBL NKRF NKTR NMNAT1 NNT NOC2L NOC3L NOC4L NOL10 NOL11 NOL12 NOL6 NOL8 NOL9 NOLC1 NOM1 NONO NOP14 NOP2 NOP56 NOP58 NOP9 NOSIP NPAT NPLOC4 NPM1 NPM3 NR2C1 NR2C2 NRBF2 NSD1 NSRP1 NSUN2 NUCKS1 NUCLEOLIN NUDT16L1 NUDT21 NUMA1 NUP107 NUP133 NUP153 NUP155 NUP160 NUP205 NUP210 NUP214 NUP50 NUP62 NUP88 NUP93 NUP98 NUSAP1 NVL NXF1 OGDH OGT ONECUT2 ORC1 ORC2 ORC3 OXNAD1 PABPN1 PAF1 PAK1IP1 PALB2 PAPOLA PAPOLG PARN PARP1 PAXIP1 PBRM1 PBX2 PBX3 PC PCBP1 PCBP2 PCCA PCCB PCF11 PCIF1 PCNP PDCD11 PDCD4 PDIA3 PDLIM1 PDS5A PDS5B PELP1 PES1 PHAX PHC2 PHC3 PHF10 PHF12 PHF14 PHF2 PHF20L1 PHF23 PHF3 PHF6 PHF8 PHIP PHRF1 PIAS1 PIAS2 PIAS4 PINX1 PLEC PLRG1 PML PMPCB PNISR PNN POGK POGZ POLD1 POLD3 POLDIP3 POLE POLH POLK POLR1E POLR1G POLR2A POM121 POM121C POP1 POU2F1 PPA2 PPHLN1 PPIL2 PPIL4 PPP1CA PPP1R10 PPP1R8 PPWD1 PQBP1 PRC1 PRCC PRDM15 PRDM2 PRDX3 PREB PRKDC PRP4K PRPF19 PRPF3 PRPF31 PRPF4 PRPF40A PRPF6 PRPF8 PRR12 PRR3 PRRC2A PRSS1 PRSS3 PSIP1 PSME3 PSPC1 PTBP1 PTPRZ1 PUF60 PUS1 QKI QSER1 RAB10 RAD18 RAD21 RAD50 RAI1 RALY RAN RANBP2 RANBP3 RANGAP1 RAVER1 RB1 RBAK RBBP4 RBBP5 RBBP6 RBBP7 RBM10 RBM12B RBM15 RBM15B RBM17 RBM19 RBM22 RBM25 RBM26 RBM27 RBM28 RBM33 RBM34 RBM39 RBM4 RBM41 RBM48 RBM5 RBM6 RBM7 RBMX RBMX2 RBPJ RCC1 RCC2 RCL1 RCOR1 RCOR3 RECQL5 RESF1 REV3L REXO4 RFC1 RFC4 RFX1 RFX5 RIF1 RING1 RLF RMI1 RNASEH2B RNF169 RNF2 RNF20 RNF40 RNGTT RNMT RNPC3 RNPS1 RP9 RPA1 RPAP3 RPL10 RPL11 RPL12 RPL13 RPL13A RPL14 RPL15 RPL17 RPL18 RPL18A RPL19 RPL21 RPL22 RPL23 RPL24 RPL27A RPL29 RPL3 RPL34 RPL38 RPL4 RPL5 RPL6 RPL7A RPL8 RPL9 RPN1 RPN2 RPP25 RPP30 RPP38 RPRD2 RPS10 RPS11 RPS12 RPS14 RPS15A RPS16 RPS2 RPS20 RPS21 RPS23 RPS25 RPS27L RPS28 RPS3 RPS3A RPS4X RPS6 RPS7 RPS8 RPS9 RREB1 RRP1 RRP12 RRP15 RRP1B RRP7A RRP8 RRS1 RSBN1 RSBN1L RSF1 RSL1D1 RSRC2 RTF1 RTN4 RUNX1 RUNX2 RUVBL1 RUVBL2 SAFB SAFB2 SAGE1 SAMD1 SAP130 SAP30BP SARNP SART1 SART3 SATB1 SATB2 SBNO1 SCAF1 SCAF11 SCAF4 SCAF8 SCML2 SDAD1 SDHA SDHB SEC24C SENP1 SENP5 SENP6 SEPTIN9 SERBP1 SET SETD1B SETD2 SETX SF1 SF3A1 SF3A2 SF3A3 SF3B1 SF3B2 SF3B3 SF3B4 SFPQ SFSWAP SHPRH SIN3A SIN3B SIRT1 SIRT6 SKI SLC1A5 SLC25A24 SLC25A3 SLC25A5 SLC25A6 SLC27A5 SLC3A2 SLC4A1AP SLC75A1 SLTM SLU7 SLX4 SLX4IP SLX9 SMARCA2 SMARCA4 SMARCA5 SMARCAD1 SMARCAL1 SMARCB1 SMARCC1 SMARCC2 SMARCD1 SMARCD2 SMARCE1 SMC1A SMC2 SMC3 SMC4 SMC5 SMCHD1 SMNDC1 SNAPC4 SNRNP200 SNRNP40 SNRNP70 SNRPA1 SNRPB SNRPC SNRPD1 SNRPD2 SNRPD3 SNRPE SNW1 SON SP100 SP2 SPCS2 SPEN SPI1 SPTY2D1 SRBD1 SRCAP SREK1 SRFBP1 SRP14 SRP68 SRRM1 SRRM2 SRRT SRSF11 SRSF2 SRSF3 SRSF4 SRSF5 SRSF6 SRSF7 SRSF9 SS18 SSB SSBP3 SSR4 SSRP1 STAG1 STAG2 STAT1 STAT3 STAU2 STEEP1 STRBP STT3A STT3B SUB1 SUCLG1 SUDS3 SUGP1 SUGP2 SUPT16H SUPT5H SUPT6H SUPT7L SURF4 SURF6 SUV39H1 SUZ12 SYF2 SYMPK SYNCRIP TADA3 TAF1 TAF15 TAF2 TAF3 TAF4 TAF4B TAF6 TAF7 TAF9 TAF9B TARDBP TASOR TASOR2 TBC1D8 TBL2 TBL3 TCERG1 TCF12 TCF20 TCF3 TCOF1 TCP1 TDP1 TECR TENT4B TET2 TEX10 TFAP4 TFDP1 TFIP11 THOC1 THOC2 THOC7 THRAP3 TIMM44 TLE1 TLK1 TMA16 TMED10 TMED9 TMEM33 TMPO TNRC18 TOE1 TONSL TOP1 TOP2A TOP2B TOP3A TOPBP1 TOR1AIP1 TOX4 TP53BP1 TPD52L2 TPR TPX2 TRAP1 TRERF1 TRIM22 TRIM24 TRIM25 TRIM28 TRIM33 TRIM56 TRIP12 TRMT1L TRMT6 TSHZ1 TSHZ3 TSLIG2 TSPAN10 TSR1 TTC14 TTF1 TUBB TUFM TXN TXNL1 U2AF2 U2SURP UBA52 UBN1 UBN2 UBTF UHRF1 UHRF2 UIMC1 UNC93B1 UQCRC1 UQCRC2 URB1 URB2 USF1 USP10 USP15 USP22 USP3 USP36 USP39 USP48 USP7 UTP14A UTP18 UTP20 UTP25 UTP3 UTY UVSSA VAPA VCPIP1 VDAC2 VDAC3 VEZF1 VIM VPS72 VRK1 VRK2 VRK3 WAC WBP11 WBP4 WDHD1 WDR18 WDR3 WDR33 WDR36 WDR43 WDR46 WDR70 WDR75 WDR76 WIZ WRN WRNIP1 WT1 WWOX XAB2 XPC XRCC1 XRCC5 XRCC6 XRN1 XRN2 YEATS2 YLPM1 YTHDC1 YY1 YY1AP1 ZBED4 ZBTB10 ZBTB26 ZBTB33 ZBTB34 ZBTB35 ZBTB4 ZBTB40 ZBTB44 ZBTB7A ZBTB9 ZC3H11A ZC3H13 ZC3H14 ZC3H18 ZC3H4 ZC3HAV1 ZC3HC1 ZCCHC17 ZCCHC8 ZEB2 ZFC3H1 ZFP62 ZFR ZFX ZHX1 ZHX2 ZHX3 ZKSCAN1 ZKSCAN4 ZMYM1 ZMYM2 ZMYM3 ZMYM4 ZMYM6 ZMYND8 ZNF121 ZNF136 ZNF143 ZNF146 ZNF148 ZNF174 ZNF184 ZNF2 ZNF207 ZNF217 ZNF24 ZNF280C ZNF280D ZNF281 ZNF292 ZNF317 ZNF318 ZNF326 ZNF346 ZNF362 ZNF384 ZNF451 ZNF512 ZNF512B ZNF516 ZNF518A ZNF532 ZNF557 ZNF592 ZNF609 ZNF618 ZNF629 ZNF638 ZNF644 ZNF646 ZNF652 ZNF668 ZNF680 ZNF687 ZNF780A ZNF787 ZNF800 ZNF823 ZNF830 ZNF845 ZNF865 ZRANB2 ZZZ3

Column: NIHMS1788564-supplement-Supplementary_Tables_1-8.xlsx-Supp_Table_7-7-Crapome_of_experiments_detected
Genes (1436): AARS2 AATF ABCC3 ABR ACACA ACACB ACAT1 ACIN1 ACO2 ACSL4 ACTA1 ACTB ACTL6A ACTR3C ACTR5 ADAR ADNP ADNP2 AFF4 AHCTF1 AHDC1 AHNAK AK2 AKAP17A AKAP8 AKAP8L ALDH18A1 ALDH3A2 ALKBH5 ALYREF ANAPC1 ANAPC4 ANGEL2 ANKRD11 ANLN ANP32E AP3M2 API5 AQR ARGLU1 ARHGAP11A ARID1A ARID1B ARID2 ARID3A ARID3B ARID4A ARID4B ARID5A ARL6IP4 ARNT ASF1A ASXL2 ATAD2 ATAD2B ATAD5 ATF1 ATF7IP ATM ATN1 ATP13A1 ATP1A1 ATP2A2 ATP5F1A ATP5F1B ATP5PB ATP5PD ATP5PO ATRIP ATRX ATXN7L1 BAG1 BAHCC1 BAP1 BARD1 BAZ1A BAZ1B BAZ2A BAZ2B BBX BCCIP BCL11A BCL7C BCL9L BCLAF1 BCORL1 BEND3 BICRA BICRAL BLM BMS1 BOD1L1 BOP1 BPTF BRAP BRCA1 BRCA2 BRD1 BRD2 BRD3 BRD4 BRD7 BRD9 BRIP1 BRIX1 BTK BUB3 BUD13 BUD31 BYSL C12orf43 C18orf21 C19orf47 C1orf35 C8orf82 C9orf78 CAAP1 CABIN1 CACTIN CALN1 CANX CAPZB CASD1 CASP8AP2 CASZ1 CBFA2T3 CBFB CBX2 CBX3 CBX4 CBX5 CBX8 CCAR1 CCAR2 CCDC137 CCDC174 CCDC71 CCDC86 CCNK CCNT1 CCNT2 CCT5 CCT6A CCT8 CD2BP2 CDC23 CDC27 CDC40 CDC5L CDC73 CDCA2 CDCA5 CDCA8 CDK11A CDK11B CDK12 CDK13 CDK2AP1 CDK7 CDK8 CDK9 CDKN2AIP CDYL CEBPA CEBPG CEBPZ CENPC CENPE CENPF CENPT CENPU CENPV CEPT1 CERS6 CFL1 CGAS CGNL1 CHAF1A CHAF1B CHAMP1 CHD1 CHD2 CHD3 CHD4 CHD5 CHD6 CHD7 CHD8 CHD9 CHERP CHRAC1 CHTOP CIAPIN1 CIC CIMIP2C CIZ1 CLINT1 CLK3 CLTC CMSS1 CMTR1 COIL COPA COPB1 COPG2 COPZ1 COQ8A CORO1A CORO1B CPNE8 CPSF1 CPSF2 CPSF3 CPSF4 CPSF6 CPSF7 CREB1 CREBBP CRKL CRNKL1 CSNK2B CSTF2 CSTF2T CSTF3 CTBP2 CTCF CTDSPL2 CTNNBL1 CTR9 CUL4B CUX1 CWC15 CWC22 CWC25 CWC27 CWF19L1 CWF19L2 DAXX DAZAP1 DBR1 DCAF13 DCD DDOST DDX1 DDX10 DDX17 DDX18 DDX20 DDX21 DDX23 DDX24 DDX27 DDX31 DDX39A DDX39B DDX3X DDX3Y DDX41 DDX42 DDX46 DDX49 DDX5 DDX50 DDX51 DDX52 DDX54 DDX55 DDX56 DEAF1 DEK DENND3 DGCR8 DGKZ DHX15 DHX16 DHX37 DHX38 DHX8 DHX9 DIDO1 DIS3 DKC1 DMAP1 DNAH10 DNAJA1 DNAJB1 DNAJC13 DNAJC17 DNAJC8 DNAJC9 DNMT1 DNTTIP1 DNTTIP2 DOCK2 DOCK8 DOT1L DPF2 DPY30 DR1 DROSHA DVL1 DYNLL1 E2F6 EBF3 EBNA1BP2 EDC4 EDF1 EEF1A1 EEF1B2 EEF1G EEF2 EFHB EFTUD2 EHMT1 EHMT2 EIF2S3 EIF3A EIF3D EIF4A1 EIF4A3 EIF4B EIF4G1 EIF4H ELAVL1 ELF1 ELF2 ELF4 ELL ELOA EMC1 EME1 EMG1 EMSY EP300 EP400 EPB41L3 EPC1 EPC2 ERCC3 ERCC5 ERCC6 ERCC6L ERH ESCO2 ESF1 ESRRA ESS2 ESYT1 ESYT2 ETFA ETV6 EWSR1 EXOSC10 EXOSC9 EZH2 FAM32A FANCI FARSB FASN FASTKD5 FBL FBRS FDXR FEN1 FIP1L1 FLI1 FLNA FLNC FNBP4 FOSL2 FOXJ3 FOXK1 FOXK2 FOXP1 FOXP4 FRG1 FSAF1 FTSJ3 FUBP1 FUBP3 FUS FXR1 GABPA GAK GAPDH GATAD2A GATAD2B GCN1 GEMIN5 GFI1 GIGYF2 GLUD1 GLYR1 GMPS GNL2 GNL3 GNL3L GOLGA8R GON4L GPALPP1 GPATCH1 GPATCH4 GPATCH8 GPKOW GPS2 GRSF1 GSE1 GTF2B GTF2E1 GTF2E2 GTF2F1 GTF2F2 GTF2H1 GTF2I GTF3C1 GTF3C2 GTF3C3 GTF3C4 GTF3C5 GTPBP4 H1-2 H1-4 H1-5 H2AC20 H2AC25 H2AZ2 H2BC18 H2BC21 H3-3A H4C1 HACD3 HADHA HASPIN HAUS6 HCFC1 HCFC2 HDAC1 HDAC2 HDAC5 HDAC9 HDGFL2 HDHD5 HDLBP HEATR1 HELLS HIRA HIRIP3 HIVEP1 HLTF HMG20A HMG20B HMGA1 HMGB1 HMGB2 HMGXB4 HMX3 HNRNPA0 HNRNPA1 HNRNPA2B1 HNRNPA3 HNRNPAB HNRNPC HNRNPD HNRNPDL HNRNPF HNRNPH1 HNRNPH2 HNRNPH3 HNRNPK HNRNPL HNRNPLL HNRNPM HNRNPR HNRNPU HNRNPUL1 HNRNPUL2 HOMEZ HOXA10 HOXA11 HP1BP3 HSP90AB1 HSP90B1 HSPA5 HSPA8 HSPA9 HSPD1 HSPH1 HTATSF1 IARS2 IBA57 ICE1 ICE2 IDH2 IFI16 IGF2BP2 IK IKZF1 IKZF5 ILF3 ILKAP IMP3 INCENP ING3 INO80 INO80D INTS1 INTS12 INTS13 INTS15 INTS2 INTS3 INTS4 INTS9 IPO7 IPO8 IRF2 IRF2BP1 IRF2BP2 IRF8 ISG20L2 ISOC2 ISY1-RAB43 ITGB2 IWS1 JADE3 JMJD1C JUNB JUND KANSL1 KANSL3 KAT7 KAT8 KDM1A KDM1B KDM2A KDM2B KDM3A KDM3B KDM4B KDM5A KDM6A KDM6B KEAP1 KHDRBS1 KHSRP KIAA1958 KIF18B KIF20B KIF22 KIF2A KIF2C KIF4A KIFC1 KIN KMT2A KMT2B KMT2C KMT2D KMT5B KNL1 KNOP1 KRI1 KRR1 KRT1 KRT10 KRT14 KRT2 KRT5 KRT9 L3MBTL2 L3MBTL3 LARP1 LARP7 LAS1L LBR LCOR LCORL LDB1 LEMD3 LENG8 LEO1 LGALS1 LIG1 LIG3 LIG4 LIN54 LIN9 LMNA LMNB1 LMNB2 LONP1 LRIF1 LRPPRC LRWD1 LSG1 LSM4 LUC7L2 LUC7L3 LYAR MACROH2A1 MAFG MAK16 MAML1 MATR3 MAX MAZ MBD1 MBD2 MBD3 MBD4 MBNL1 MBTD1 MCCC1 MCCC2 MCM10 MCM2 MCM3 MCM3AP MCM4 MCM5 MCM6 MCM7 MDC1 MECP2 MED1 MED12 MED14 MED15 MED23 MED24 MED26 MED27 MED8 MEF2A MEF2C MEF2D MEIS1 MEIS2 MEPCE METTL3 MFAP1 MGA MIDEAS MIS18BP1 MKI67 MLH1 MLLT1 MLLT10 MLLT6 MMS22L MNAT1 MNT MOB3A MORC2 MORC3 MPG MPHOSPH10 MPHOSPH6 MPHOSPH8 MPND MRE11 MRGBP MRTFB MSANTD2 MSH2 MSH3 MSH6 MSL1 MSL2 MSL3 MTA1 MTA2 MTCH2 MTDH MTF2 MTHFD1 MTHFD1L MTREX MUC19 MYB MYBBP1A MYBL2 MYH9 MYO10 MYO1G MYSM1 NABP2 NACA NACC1 NAP1L1 NAP1L4 NASP NAT10 NBN NCAPD3 NCAPG2 NCAPH NCBP1 NCBP2 NCBP3 NCOA1 NCOA2 NCOA3 NCOA5 NCOA6 NCOR1 NCOR2 NDUFA10 NELFA NELFCD NELFE NFATC1 NFIC NFIL3 NFIX NFRKB NGDN NIFK NIPBL NKAPD1 NKRF NKTR NMNAT1 NNT NOC2L NOC3L NOC4L NOL10 NOL11 NOL12 NOL6 NOL8 NOL9 NOLC1 NOM1 NONO NOP14 NOP2 NOP53 NOP56 NOP58 NOP9 NOSIP NPAT NPLOC4 NPM1 NPM3 NR2C1 NR2C2 NRBF2 NSD1 NSD2 NSD3 NSRP1 NSUN2 NUCKS1 NUCLEOLIN NUDT16L1 NUDT21 NUMA1 NUP107 NUP133 NUP153 NUP155 NUP160 NUP205 NUP210 NUP214 NUP50 NUP62 NUP88 NUP93 NUP98 NUSAP1 NVL NXF1 OGDH OGT ONECUT2 ORC1 ORC2 ORC3 OXNAD1 PABPN1 PAF1 PAK1IP1 PALB2 PALM2AKAP2 PAPOLA PAPOLG PARN PARP1 PAXBP1 PAXIP1 PBRM1 PBX2 PBX3 PC PCBP1 PCBP2 PCCA PCCB PCF11 PCIF1 PCNP PDCD11 PDCD4 PDIA3 PDLIM1 PDS5A PDS5B PELP1 PES1 PHAX PHC2 PHC3 PHF10 PHF12 PHF14 PHF2 PHF20L1 PHF23 PHF3 PHF6 PHF8 PHIP PHRF1 PIAS1 PIAS2 PIAS4 PINX1 PLEC PLRG1 PML PMPCB PMS2 PNISR PNN POGK POGZ POLD1 POLD3 POLDIP3 POLE POLH POLK POLR1E POLR1G POLR2A POLR3C POM121 POM121C POP1 POU2F1 PPA2 PPAN PPHLN1 PPIL2 PPIL4 PPP1CA PPP1R10 PPP1R8 PPP4R3A PPP4R3B PPWD1 PQBP1 PRC1 PRCC PRDM15 PRDM2 PRDX3 PREB PRKDC PRP4K PRPF19 PRPF3 PRPF31 PRPF4 PRPF40A PRPF6 PRPF8 PRR12 PRR3 PRRC2A PRSS1 PRSS3 PSIP1 PSME3 PSPC1 PTBP1 PTPRZ1 PUF60 PUM3 PUS1 PWP2 QKI QSER1 RAB10 RACK1 RAD18 RAD21 RAD50 RAI1 RALY RAN RANBP2 RANBP3 RANGAP1 RAVER1 RB1 RBAK RBBP4 RBBP5 RBBP6 RBBP7 RBM10 RBM12B RBM14 RBM15 RBM15B RBM17 RBM19 RBM22 RBM25 RBM26 RBM27 RBM28 RBM33 RBM34 RBM39 RBM4 RBM41 RBM48 RBM5 RBM6 RBM7 RBMX RBMX2 RBPJ RCC1 RCC2 RCL1 RCOR1 RCOR3 RECQL5 RESF1 REV3L REXO4 RFC1 RFC4 RFX1 RFX5 RIF1 RING1 RIOX2 RLF RMI1 RMP64 RNASEH2B RNF169 RNF2 RNF20 RNF40 RNGTT RNMT RNPC3 RNPS1 RP9 RPA1 RPAP3 RPL10 RPL11 RPL12 RPL13 RPL13A RPL14 RPL15 RPL17 RPL18 RPL18A RPL19 RPL21 RPL22 RPL23 RPL24 RPL27A RPL29 RPL3 RPL34 RPL38 RPL4 RPL5 RPL6 RPL7A RPL8 RPL9 RPN1 RPN2 RPP25 RPP30 RPP38 RPRD2 RPS10 RPS11 RPS12 RPS14 RPS15A RPS16 RPS2 RPS20 RPS21 RPS23 RPS25 RPS26 RPS27L RPS28 RPS3 RPS3A RPS4X RPS6 RPS7 RPS8 RPS9 RREB1 RRP1 RRP12 RRP15 RRP1B RRP7A RRP8 RRS1 RSBN1 RSBN1L RSF1 RSL1D1 RSRC2 RTCB RTF1 RTN4 RUNX1 RUNX2 RUVBL1 RUVBL2 SAFB SAFB2 SAGE1 SAMD1 SAP130 SAP30BP SARNP SART1 SART3 SATB1 SATB2 SBNO1 SCAF1 SCAF11 SCAF4 SCAF8 SCML2 SDAD1 SDHA SDHB SEC24C SENP1 SENP5 SENP6 SERBP1 SET SETD1B SETD2 SETX SF1 SF3A1 SF3A2 SF3A3 SF3B1 SF3B2 SF3B3 SF3B4 SF3B6 SFPQ SFSWAP SGO2 SHPRH SIN3A SIN3B SIRT1 SIRT6 SKI SLC1A5 SLC25A24 SLC25A3 SLC25A5 SLC25A6 SLC27A5 SLC3A2 SLC4A1AP SLC75A1 SLF2 SLTM SLU7 SLX4 SLX4IP SLX9 SMARCA2 SMARCA4 SMARCA5 SMARCAD1 SMARCAL1 SMARCB1 SMARCC1 SMARCC2 SMARCD1 SMARCD2 SMARCE1 SMC1A SMC2 SMC3 SMC4 SMC5 SMCHD1 SMNDC1 SNAPC4 SNRNP200 SNRNP40 SNRNP70 SNRPA1 SNRPB SNRPC SNRPD1 SNRPD2 SNRPD3 SNRPE SNU13 SNW1 SON SP100 SP2 SPCS2 SPEN SPI1 SPTY2D1 SQOR SRBD1 SRCAP SREK1 SRFBP1 SRP14 SRP68 SRP9 SRPRA SRRM1 SRRM2 SRRT SRSF10 SRSF11 SRSF2 SRSF3 SRSF4 SRSF5 SRSF6 SRSF7 SRSF9 SS18 SSB SSBP3 SSR4 SSRP1 STAG1 STAG2 STAT1 STAT3 STAU2 STEEP1 STRBP STT3A STT3B SUB1 SUCLG1 SUDS3 SUGP1 SUGP2 SUPT16H SUPT20H SUPT5H SUPT6H SUPT7L SURF4 SURF6 SUV39H1 SUZ12 SYF2 SYMPK SYNCRIP TADA3 TAF1 TAF15 TAF2 TAF3 TAF4 TAF4B TAF6 TAF7 TAF9 TAF9B TARDBP TASOR TASOR2 TBC1D8 TBL2 TBL3 TCERG1 TCF12 TCF20 TCF3 TCOF1 TCP1 TDP1 TECR TENT4B TET2 TEX10 TFAP4 TFDP1 TFIP11 THOC1 THOC2 THOC7 THRAP3 TIMM44 TLE1 TLK1 TMA16 TMED10 TMED9 TMEM33 TMPO TNRC18 TOE1 TONSL TOP1 TOP2A TOP2B TOP3A TOPBP1 TOR1AIP1 TOX4 TP53BP1 TPD52L2 TPR TPX2 TRAP1 TRERF1 TRIM22 TRIM24 TRIM25 TRIM28 TRIM33 TRIM56 TRIP12 TRIR TRMT1L TRMT6 TSHZ1 TSHZ3 TSLIG2 TSPAN10 TSR1 TTC14 TTF1 TUBB TUFM TXN TXNL1 U2AF1 U2AF2 U2SURP UBA52 UBN1 UBN2 UBTF UHRF1 UHRF2 UIMC1 UNC93B1 UQCRC1 UQCRC2 URB1 URB2 USF1 USP10 USP15 USP22 USP3 USP36 USP39 USP48 USP7 UTP11 UTP14A UTP18 UTP20 UTP25 UTP3 UTY UVSSA VAPA VCPIP1 VDAC2 VDAC3 VEZF1 VIM VIRMA VPS72 VRK1 VRK2 VRK3 WAC WAPL WBP11 WBP4 WDHD1 WDR18 WDR3 WDR33 WDR36 WDR43 WDR46 WDR70 WDR75 WDR76 WIZ WRN WRNIP1 WT1 WWOX XAB2 XPC XRCC1 XRCC5 XRCC6 XRN1 XRN2 YEATS2 YLPM1 YTHDC1 YY1 YY1AP1 ZBED4 ZBTB10 ZBTB14 ZBTB21 ZBTB26 ZBTB33 ZBTB34 ZBTB35 ZBTB4 ZBTB40 ZBTB44 ZBTB7A ZBTB9 ZC3H11A ZC3H13 ZC3H14 ZC3H18 ZC3H4 ZC3HAV1 ZC3HC1 ZCCHC17 ZCCHC8 ZEB2 ZFC3H1 ZFP62 ZFR ZFX ZHX1 ZHX2 ZHX3 ZKSCAN1 ZKSCAN4 ZMYM1 ZMYM2 ZMYM3 ZMYM4 ZMYM6 ZMYND8 ZNF106 ZNF121 ZNF136 ZNF143 ZNF146 ZNF148 ZNF174 ZNF184 ZNF2 ZNF207 ZNF217 ZNF24 ZNF280C ZNF280D ZNF281 ZNF292 ZNF317 ZNF318 ZNF326 ZNF346 ZNF362 ZNF384 ZNF451 ZNF512 ZNF512B ZNF516 ZNF518A ZNF532 ZNF557 ZNF592 ZNF609 ZNF618 ZNF629 ZNF638 ZNF644 ZNF646 ZNF652 ZNF668 ZNF680 ZNF687 ZNF780A ZNF787 ZNF800 ZNF823 ZNF830 ZNF845 ZNF865 ZRANB2 ZZZ3
